Paper: PMC11121169 (part 2 of 3)
Source: Rummagene, which extracts columns of genes from supplementary tables. Genes are given as human symbols even where the study used another organism, and not in the table's order.

Column: mmc2.xlsx-Table_S8-Unnamed_1
Genes (22): ASTN1, ATP2B3, CALN1, CCN3, DNAI3, FGF12, HSD3B2, KCNK2, LEF1, LUZP2, MCF2, MCOLN3, MINAR1, NCAM1, NRK, PCP4, PEG10, PTGDS, ST6GALNAC5, VAT1L, VSNL1, ZNF711

Column: mmc2.xlsx-Table_S8-Unnamed_2
Genes (22): CAV2, CES1, CYB5A, CYP26B1, CYSLTR2, ENPP2, FGG, GSTA5, MB, ORM1, ORM2, PAH, PLEKHA5, PROK1, PTGER3, REEP1, RND2, SERPINA3, SGPP2, SLC13A5, SLC27A2, TSPAN12

Column: mmc2.xlsx-Table_S10-Unnamed_1
Genes (637): A2M, A4GALT, ABCC3, ACSS3, ACTA2, ACTB, ACTG2, ACTN1, ADAMTS1, ADAMTSL2, ADD1, ADGRE5, ADGRF5, ADGRL3, ADIRF, AEBP1, AEN, AGMAT, AHNAK, ALDH1L1, ALDH4A1, AMOTL2, ANGPTL1, ANKS1A, ANXA1, ANXA2, APBB2, APCDD1, APLNR, APOD, APOE, AQP1, ARFGAP3, ARHGAP10, ARHGAP5, ARHGDIB, ARHGEF19, ARL17A, ARMH4, ARPC5, ARPC5L, AS3MT, ASB4, ATF3, ATP2B2, ATP5IF1, ATP6V0B, ATP8B2, AVPI1, AVPR1A, BAG3, BAMBI, BAX, BBC3, BCAM, BCL6, BGN, BIRC7, BOC, BSG, BTG2, C11orf96, C12orf75, C1QA, C1QB, C1R, C1orf115, C1orf198, C7, CAB39L, CABP7, CALD1, CAMK1, CAMK2D, CANX, CAP1, CAVIN1, CAVIN2, CBLB, CBLN4, CCL14, CCN1, CCN2, CCN3, CCN5, CCND3, CCNI, CCSER2, CD14, CD302, CDC42EP4, CDH12, CDH23, CDKN1A, CEBPD, CFD, CFH, CFI, CIITA, CIMIP2B, CITED2, CKB, CLIC4, CLTB, CNN1, CNN2, COBLL1, COL16A1, COL1A2, COL4A2, COL4A3, COL4A4, COL6A1, COL6A2, COL9A2, COLEC11, CORO1C, CPA1, CPB1, CPE, CPN2, CPSF6, CRIM1, CRIP1, CRIP2, CRISPLD2, CRYAB, CSF1R, CSGALNACT1, CSRNP1, CTSD, CTSS, CTSZ, CUTA, CYB5A, CYB5B, CYBB, CYBRD1, CYCS, CYFIP2, CYP11A1, CYP11B1, CYP17A1, CYP21A2, CYSTM1, DAB2, DAB2IP, DCN, DDB1, DDB2, DDIT4, DDRGK1, DDX3X, DEDD2, DEPP1, DES, DHCR24, DIRAS3, DKK3, DLK1, DMAP1, DMD, DNAJA1, DNAJB1, DNAJC6, DNASE1L3, DPEP1, DPP10, DSTN, DUOX1, DUSP1, ECE1, ECHS1, EDNRB, EEF1A2, EEF1D, EFEMP1, EFHD2, EGR1, EGR3, EHBP1L1, EHD2, EID1, EIF4E3, ELL2, ELN, EMP1, ENG, ENPP3, EPAS1, EPB41L1, EPHX1, EPS8, ESM1, ETS2, F2RL3, FABP4, FAM107B, FAM163B, FAM171B, FAM222A, FBLIM1, FBLN2, FBLN5, FCGRT, FCN3, FDX1, FDXR, FERMT2, FGL2, FHL2, FHL5, FILIP1L, FKBP5, FLNA, FLVCR2, FN1, FN3K, FOLR2, FOS, FOSB, FOXO3, FTH1, FTL, FXYD6, G0S2, GADD45B, GAL3ST2, GAS1, GAS6, GATA3, GDF15, GGT5, GLIPR1, GLUL, GNG11, GNPTG, GNS, GPC3, GPCPD1, GPX3, GRAMD1B, GRID1, GRPEL1, GSN, GSTA4, GUK1, HBA2, HDHD3, HEYL, HGF, HHIP, HIF3A, HIPK2, HLA-DQA1, HOXB8, HSP90AA1, HSP90AB1, HSPA1B, HSPA4, HSPA4L, HSPA5, HSPA8, HSPA9, HSPB1, HSPD1, HSPE1, HSPH1, ID1, ID3, IDS, IER2, IER5, IFI27, IFI44, IFITM10, IFITM2, IFITM3, IFT80, IGFBP2, IGFBP4, IGFBP6, IGSF10, IL10RA, IL33, IL34, IL4R, INAFM1, INF2, INMT, IRAG1, IRF3, ISCU, ITIH4, JAKMIP2, JDP2, JUN, JUNB, KANK2, KCNH3, KCNK3, KCNMA1, KLF4, KLF6, KLF9, KLHDC8A, LAMA2, LAMB1, LDAF1, LDLR, LENG8, LGALS1, LGI3, LHFPL6, LIF, LIFR, LIMS2, LITAF, LMOD1, LONP1, LPAR1, LRP1, LRRC75A, LSS, LTBP1, LTBP4, LUC7L3, LYVE1, MAFB, MAGED1, MAOA, MAP1B, MAP4, MARCHF2, MARCKS, MATN2, MBNL1, MC2R, MCAM, MDH2, MED12L, MFAP4, MFAP5, MFGE8, MGP, MGST1, MICAL2, MIDN, MMP2, MPEG1, MPRIP, MRC2, MS4A6A, MSL1, MT1E, MT1F, MT1X, MT2A, MT3, MTCL3, MTFP1, MUSTN1, MYADM, MYC, MYL9, MYLK, MYO15B, NAMPT, NBL1, NCLN, NDEL1, NDN, NDUFS8, NEURL1B, NEXN, NFASC, NFKBIZ, NHERF1, NID1, NPAS3, NR1H3, NR2F1, NR2F2, NR4A1, NR4A2, NRCAM, NRP1, NRP2, NRXN2, NT5DC2, NTMT1, NUDT19, NXPH1, OGN, OLFM1, OLFML3, P3H2, PARM1, PARP6, PARVA, PCP4, PCSK6, PDE2A, PDGFRA, PDGFRB, PDK4, PDLIM3, PDLIM5, PDLIM7, PEG10, PEG3, PGPEP1, PGRMC1, PHETA1, PHLDA1, PHLDB1, PHLDB2, PHPT1, PHYHIP, PHYHIPL, PIK3R1, PITX1, PKD2, PKDCC, PKIG, PLAAT3, PLBD2, PLD5, PLEKHA4, PLEKHA5, PLEKHB2, PLN, PLP2, PLPP1, PLPP3, PLSCR1, PLXND1, PODN, PON2, POR, PPDPF, PPIB, PPIF, PPIL1, PPP1R10, PPP1R12B, PPP2R2B, PRDX5, PRELP, PROS1, PRPS2, PTEN, PTGES3, PTGIS, PTH1R, PTMS, PTPRB, PTPRS, PWWP3B, PYCR2, QPCT, RAB38, RAD21, RAI2, RAP1A, RAPH1, RASAL1, RASD1, RASSF2, RASSF4, RBMS3, RBP1, RBPMS, REEP6, RELL1, RENBP, RGS2, RGS5, RHCG, RIN2, RIPOR3, RNASE1, RNF187, RRAS, RRM2B, RSPO3, RTN4, S100A10, S100A13, S1PR3, SAA1, SAMHD1, SAT1, SAT2, SCARB1, SCD, SDC3, SELENOM, SELENOP, SEPTIN10, SERPING1, SFMBT2, SGK1, SGSH, SH3BP5, SH3D19, SH3PXD2A, SHC2, SHH, SHISA4, SHISA8, SKAP1, SKIL, SLC16A9, SLC26A2, SLC29A1, SLC2A3, SLC38A2, SLC38A5, SLC39A14, SLC3A2, SLC40A1, SLC44A1, SLC4A8, SLC6A9, SLCO2B1, SLIT3, SMTN, SNX3, SOCS3, SOD3, SORBS1, SPARC, SPARCL1, SPATA18, SPMIP5, SPON1, SPRY1, SQLE, SQOR, SQSTM1, SRGN, SRPX, SRRM3, SSBP3, ST3GAL5, ST6GALNAC6, STAB1, STAR, STEAP4, STING1, STK17B, STT3B, SVEP1, SVIL, SYDE1, SYNE1, SYNM, SYNPO2, SYP, TAC1, TAF15, TAGLN, TAGLN2, TBC1D2B, TBC1D3B, TBX2, TCF21, TCIRG1, TGFBR2, TGM2, THBS1, THY1, TIMP3, TINAGL1, TLE2, TM4SF1, TMBIM6, TMEM132A, TMEM179, TMOD1, TMSB4X, TNFAIP2, TNFRSF10B, TNFSF10, TNFSF12, TNFSF13, TNIK, TNNC1, TNNI3, TNS1, TNS2, TNS3, TNXB, TOB1, TOMM34, TPM1, TRIB1, TRIM61, TRMT112, TSC22D1, TSC22D3, TSPAN7, TSPYL1, TXNIP, TYROBP, UACA, UAP1L1, UBE2K, UBL5, UGCG, USP53, VAT1, VAT1L, VAV2, VCL, VDR, VEGFA, VIPR1, VSIG4, WFDC1, WHR1, WSB1, WSCD1, WTIP, XBP1, YPEL5, YWHAG, ZBTB16, ZBTB38, ZDHHC6, ZFP36, ZFP36L2, ZMAT3, ZNF275, ZNF431, ZNF493

Column: mmc2.xlsx-Table_S10-Unnamed_5
Genes (475): A2M, ABAT, ABLIM1, ACSS3, ADAMTS1, ADAMTSL2, ADAP2, ADGRF5, ADGRL3, ADIRF, AEN, AGTR1, AHNAK, ALDH1A1, ALDH1L1, ALDH4A1, ANGPTL1, ANKS1A, ANXA2, APBB2, APLNR, APOD, ARFGAP3, ARHGAP10, ARHGAP21, ARHGDIB, ARHGEF19, ARL17A, ARMH4, ART4, AS3MT, ASB4, ASTN1, ATP2B2, ATP2B3, AUTS2, AVPR1A, BAG3, BAX, BBC3, BCO2, BGN, BHLHE40, BHLHE41, BIRC7, BTG2, C1QA, C1QB, C1orf115, C7, CABP7, CADM1, CALU, CAMK1, CAP1, CAV2, CCN2, CCN3, CCND2, CCND3, CCNI, CD14, CD163, CD302, CD55, CD74, CDH12, CDKN1A, CFD, CFI, CHRD, CIITA, CIMIP2B, CITED2, CLIC4, CLTB, CLUH, CNN1, COBLL1, COL4A4, COL4A5, COL9A2, COLEC11, CP, CPB1, CPE, CPN2, CREG1, CRYAB, CTSS, CTSZ, CYB561A3, CYB5A, CYB5B, CYBB, CYP21A2, CYP51A1, DAB2, DAB2IP, DACH1, DACT1, DAPL1, DDB2, DEDD2, DLK1, DMAP1, DNAI3, DNAJB1, DNASE1L3, DPEP1, DRAM2, DSTN, DUOX1, DUSP1, DUSP4, DYNC2LI1, EDA2R, EDNRB, EEF1A2, EFEMP1, EFHD2, EGR1, EIF4E3, EMB, ENPP3, EPAS1, EPCAM, EPS8, EPS8L2, ESM1, ETV5, FABP4, FAM163B, FAM222A, FBLN1, FBLN2, FBLN5, FCER1G, FCN3, FDXR, FGF11, FGF9, FGG, FKBP10, FLRT2, FLVCR2, FN3K, FOLR2, FOS, FOSB, FOXO4, FRRS1L, FSTL1, FTH1, FTL, G0S2, GADD45A, GADD45B, GAL3ST2, GALNT13, GASK1B, GBP2, GDF15, GJA1, GLUL, GPAM, GPX3, GRID1, GRK3, GSTA3, HBA2, HGF, HHIP, HIPK2, HLA-DMA, HLA-DMB, HLA-DOA, HLA-DPA1, HLA-DPB1, HLA-DQA1, HLA-DRA, HOXB6, HOXB8, HSD17B11, HSP90AA1, HSPA1A, HSPA1B, HSPA2, HSPA4L, HSPA5, HSPB1, HSPB6, HSPE1, HSPH1, IER5, IFI27, IFITM10, IGDCC4, IGF2BP2, IGFBP3, IGFBP4, IGFBP6, IGFBP7, IL1R1, IL33, IL34, IL6ST, INAFM1, INF2, INHA, ISG20, ITIH4, JAKMIP2, JAM2, JAZF1, JCHAIN, JUNB, KCNA4, KCNK3, KIF16B, KIF21A, KIF5C, KMT5C, KRT18, LAMA2, LAMB1, LDAF1, LEF1, LENG8, LGALS1, LIF, LONP1, LRCH2, LRP1, LRRC75A, LSAMP, LUC7L3, LUZP2, LYVE1, MAOA, MAP2K4, MAP3K5, MARCKS, MC2R, MCF2L, MCOLN3, MDH1, MED12L, MFSD1, MGP, MICAL2, MNDA, MPEG1, MRAP, MRC1, MRC2, MS4A6A, MTCL3, MTRFR, MYL9, MYLK, NAP1L3, NAV1, NCAM1, NDRG4, NETO2, NFATC4, NID1, NLK, NOSTRIN, NOTCH4, NPTX1, NR4A1, NR4A2, NR4A3, NRXN2, NTMT1, NUDT12, NUDT19, NUPR1, NXPH1, PAK4, PAPSS2, PARM1, PCBP2, PCDH7, PCP4, PDE2A, PDGFRA, PDK4, PDZD8, PDZK1IP1, PEG10, PGPEP1, PGR, PGRMC1, PHLDA3, PHPT1, PITX1, PLAGL1, PLCB1, PLCL2, PLD5, PLEKHA4, PLEKHA5, PLEKHO1, PLP2, PLPP1, PLPP3, PLXNB3, PLXND1, PNMA3, PNMA8B, POR, PPIB, PPIL1, PPP1CC, PPP1R10, PPP2R2B, PROCR, PRPS2, PTEN, PTER, PTGDS, PTGES3, PTH1R, PTPRB, QPCT, RAB38, RAD21, RAP1A, RASAL1, RASD1, RCBTB1, RGN, RGS2, RGS5, RHCG, RIPOR3, RMDN2, RNASE1, RORB, RRP36, S100A10, S100A13, S100A6, S100A9, SAA1, SBSPON, SCAND1, SCD5, SCIN, SCPEP1, SELENOK, SERPINF1, SERPING1, SESN2, SGK1, SGSH, SH3D19, SH3RF2, SHC2, SHH, SHISA8, SHOC1, SHROOM3, SKAP1, SLC12A2, SLC16A9, SLC19A2, SLC22A17, SLC29A1, SLC38A1, SLC39A14, SLC3A2, SLC40A1, SLCO2B1, SLIT2, SLITRK4, SMAGP, SMS, SMYD2, SNX4, SOCS3, SOX12, SPARC, SPARCL1, SPATA18, SPN, SPOCK1, SPP1, SPTSSA, SQLE, SQOR, SRPX, SRSF2, ST6GALNAC5, STAB1, STARD4, STC1, STEAP4, STRADB, SULF2, SULT2A1, SVEP1, SYNE1, SYNGR1, SYNM, SYNPO2, SYT9, SYTL2, TAC1, TAFA4, TBCC, TENT5A, TGFBI, TGFBR2, TGM2, THBS2, THY1, TLR4, TM7SF2, TMEM132A, TMEM176A, TMEM176B, TMEM179, TMEM200C, TMEM219, TMEM37, TMOD1, TMSB4X, TNFAIP2, TNFRSF10B, TNFRSF14, TNFSF10, TNFSF13B, TNIK, TNS2, TOMM34, TPM2, TRAF4, TSPAN12, TSPAN7, TXNIP, TYROBP, UACA, UAP1L1, UBALD1, UBE2K, UBL5, UGCG, USP15, VAT1L, VAV2, VCAM1, VCAN, VDR, VEGFA, VEGFC, VIPR1, VSIG4, VSNL1, WFDC1, WNK3, WSCD1, YPEL5, YWHAG, ZBTB38, ZBTB7C, ZFP36, ZMAT3, ZNF275, ZNF431, ZNF493, ZNF608

Column: mmc2.xlsx-Table_S10-Unnamed_9
Genes (1045): A2M, AAMDC, ABCB1, ABCC9, ABCG2, ABHD6, ABLIM1, ABTB2, ACAT2, ACSS3, ACTR3C, ADAM22, ADAMTS1, ADAMTSL2, ADD1, ADGRA3, ADGRE5, ADGRL3, ADHFE1, ADIRF, ADM, ADORA3, AEBP1, AEN, AGAP9, AGMAT, AGRP, AHNAK, AIDA, AKR7A3, ALAD, ALDH1L1, ALDH4A1, ANGPTL1, ANKRD36C, ANKS1A, ANO4, ANXA2, AOC3, APBB1, APCDD1, APOC1, APOC2, APOD, APOE, AQP1, ARFGAP3, ARHGAP10, ARHGAP21, ARHGDIB, ARHGEF19, ARHGEF40, ARL17A, ARL5B, ARMCX2, ARMH4, ARRDC3, ARSB, ART4, AS3MT, ASB4, ASS1, ATF3, ATF6, ATP10A, ATP1B2, ATP2B2, ATP6AP2, ATP6V0B, ATP8B2, ATP9A, ATXN2L, AVPI1, AXIN2, BAALC, BAG3, BAIAP2L1, BAMBI, BAX, BBC3, BCAM, BCL6, BEX3, BGN, BHLHE40, BICC1, BIN1, BIRC7, BLID, BMI1, BPNT2, BRI3, BSG, BTAF1, BTG2, C12orf75, C18orf32, C1QA, C1QB, C1orf115, C1orf198, C7, C8orf33, CAB39L, CABP7, CACNA1H, CACNB2, CALN1, CALU, CAMK2D, CANX, CAP1, CAPN5, CASP9, CAVIN2, CBLB, CBLN4, CCBE1, CCDC117, CCDC69, CCL3L1, CCL4L2, CCN1, CCN2, CCN5, CCND3, CCNG1, CCNI, CD14, CD163, CD276, CD302, CD320, CD63, CDC42EP4, CDH12, CDH19, CDH23, CDIP1, CDK13, CDK9, CDKN1A, CDRT4, CEBPD, CFD, CFH, CFI, CGGBP1, CIAO2A, CIMIP2B, CITED2, CITED4, CKB, CLCN7, CLDN1, CLIC4, CLIC5, CLK1, CLMP, CLTB, CMAS, CMTM8, CNN1, CNN2, CNPPD1, COBLL1, COL18A1, COL4A3, COL4A4, COL5A1, COL6A1, COL6A2, COLEC11, COMMD4, COQ8A, COQ9, CORO1C, COX5A, CPB1, CPE, CPEB4, CPLX1, CPN2, CPSF6, CREBL2, CRIP1, CRISPLD2, CRYAB, CSDC2, CSF1R, CSGALNACT1, CSRNP1, CTSA, CTSD, CTSS, CTSZ, CUTA, CXCL2, CYB561A3, CYBB, CYBRD1, CYCS, CYFIP2, CYP11A1, CYP11B2, CYP17A1, CYP21A2, CYP26B1, CYP3A5, CYP51A1, CYSTM1, DAB2IP, DACH1, DCN, DDAH1, DDB1, DDB2, DDIT3, DDIT4, DDRGK1, DDX3X, DEDD2, DEPP1, DES, DHCR24, DHX32, DIXDC1, DKK3, DLK1, DMAP1, DMD, DNAH11, DNAI3, DNAJA1, DNAJA3, DNAJA4, DNAJB1, DNAJC6, DNPH1, DOCK4, DPEP1, DPP10, DRAP1, DUOX1, DUSP1, DUSP16, DUSP4, DUSP6, DXO, DYNLL1, DYNLT1, EBF4, EBP, ECE1, ECH1, ECHS1, EDA2R, EDNRB, EEF1A2, EEF1D, EFEMP1, EFHD2, EGFR, EGR1, EGR2, EGR3, EHBP1L1, EHD2, EID1, EIF3H, EIF4E3, ELK1, ELL2, ELMOD1, ELOVL7, EML4, EML6, EMP1, EMP3, ENG, ENOPH1, ENPP3, EOLA1, EPAS1, EPB41L1, EPB41L4B, EPHX1, EPOR, EPS8, ERMP1, ERN1, ESM1, ESR2, ETS2, EXTL2, F10, F2R, FAAH, FABP4, FADS6, FAM107B, FAM114A1, FAM120A, FAM163B, FAM171B, FAM20C, FAM222A, FAM53B, FANK1, FBLIM1, FBLN2, FBLN5, FBN2, FBP1, FBXO21, FCGBP, FCGRT, FCHSD2, FCN2, FCN3, FDFT1, FDX1, FDXR, FGFRL1, FGG, FGL2, FILIP1L, FKBP5, FKBP9, FLNA, FLVCR2, FN3K, FNDC10, FOLR2, FOS, FOSB, FOSL2, FOXO3, FOXO4, FRMD5, FRMD6, FST, FTH1, FTL, FXYD6, G0S2, GABBR2, GADD45A, GADD45B, GADD45G, GAL3ST2, GALM, GALNT13, GAS6, GASK1B, GATM, GCH1, GCLM, GDF15, GFM1, GGT5, GJA1, GLIPR1, GLIS2, GLMP, GLUL, GNG11, GNPTG, GNS, GPC3, GPC4, GPCPD1, GPER1, GPSM1, GPX3, GPX4, GRAMD1B, GRPEL1, GSN, GSTA3, GSTA4, GSTK1, GSTM1, GTPBP4, GUK1, GZF1, H4C6, HAAO, HABP4, HBA2, HCN2, HDHD3, HEYL, HGF, HHIP, HIF3A, HIPK2, HLF, HMGCR, HNRNPK, HOXA5, HOXB6, HOXB8, HS3ST3A1, HSDL1, HSP90AA1, HSP90AB1, HSPA1B, HSPA2, HSPA4, HSPA4L, HSPA5, HSPA9, HSPB1, HSPB7, HSPD1, HSPE1, HSPH1, HTATIP2, ID1, ID3, IDS, IER2, IER3, IER5, IFI44, IFI44L, IFITM10, IFITM2, IFITM3, IFT80, IGDCC4, IGFBP4, IGFBP5, IGFBP6, IGSF10, IL10RA, IL17RC, IL1R2, IL33, IL34, IL4R, INF2, INHA, INMT, IRF1, IRF3, ISCU, ITGA1, ITGA5, ITIH4, ITM2C, ITPR3, ITSN1, JADE1, JAKMIP2, JAZF1, JCAD, JDP2, JMJD1C, JMJD4, JUN, JUNB, KCNA4, KCNH3, KCNJ5, KCNK2, KCNK3, KCNMA1, KCNMB4, KCNN2, KDM1B, KHDC4, KIAA1958, KIF13A, KIF21A, KITLG, KLF10, KLF4, KLF6, KLF9, KLHDC8A, KLHL13, KLHL4, KLK1, KLK4, KREMEN1, KRT8, LAIR1, LAMA2, LAMB1, LAMC3, LCN12, LDAF1, LDLR, LENG8, LEPROTL1, LGALS1, LGALSL, LHFPL6, LIF, LIFR, LIMCH1, LIMS2, LIPE, LITAF, LMO3, LMOD1, LONP1, LPAR1, LPCAT2, LRP1, LRRC59, LSS, LTBP3, LTBP4, LUC7L3, LY6E, LYVE1, MAF1, MAFB, MAGED1, MAMDC2, MAP1B, MAP1LC3A, MAP3K13, MAP4, MAPK10, MAPK4, MAPK8IP1, MARCHF2, MARCKS, MARCKSL1, MATN2, MAZ, MBNL1, MC2R, MCAM, MCF2L, MCFD2, MCOLN3, MDH2, MEIS2, MERTK, MFAP4, MFGE8, MFSD6, MGARP, MGP, MGST1, MICAL2, MIDN, MIF, MLF1, MLLT10, MMAB, MMP2, MOB4, MPEG1, MPPED2, MPRIP, MRC2, MS4A6A, MS4A7, MSL1, MSMO1, MT1E, MT1F, MT1X, MT2A, MT3, MTCL3, MUSTN1, MYADM, MYC, MYLK, MYO10, MYO15B, MYO1B, NAALAD2, NADK, NAIP, NAMPT, NAP1L3, NAV3, NBL1, NBPF1, NCAM1, NCAM2, NCKIPSD, NCLN, NDEL1, NDN, NDUFB5, NDUFS1, NDUFS3, NDUFS8, NEBL, NEURL1B, NFASC, NFIL3, NFKBIA, NFKBID, NFKBIZ, NGFR, NHERF1, NID1, NKTR, NME1, NOTCH2, NOTCH4, NPAS3, NPC1, NR0B1, NR2F1, NR2F2, NR3C2, NR4A1, NR4A2, NR4A3, NRCAM, NRP1, NRP2, NRXN2, NSDHL, NT5DC2, NTMT1, NUDT19, NXPH1, OBSL1, OGFRL1, OGN, OLFM1, OLFML3, OSBP, OSTM1, P3H2, P4HB, PALM, PAPSS2, PARM1, PARP6, PARVA, PBX1, PBX3, PCBP4, PCDH10, PCNX4, PCP4, PCSK6, PDE2A, PDGFRA, PDGFRB, PDIA5, PDIA6, PDK4, PDZD8, PEG3, PEX10, PEX3, PFKFB3, PGF, PGM1, PGM2, PGPEP1, PGR, PGRMC1, PHACTR2, PHETA1, PHF19, PHLDA1, PHLDA3, PHLDB1, PHPT1, PHYH, PHYHIP, PHYHIPL, PIEZO1, PIK3R1, PIK3R2, PITX1, PKD2, PKDCC, PKIG, PLAAT3, PLAGL1, PLBD2, PLCB3, PLCD3, PLD5, PLEC, PLEKHA4, PLEKHB2, PLEKHG2, PLEKHG5, PLN, PLPP1, PLSCR1, PLXND1, PNMA8B, PODN, PODXL2, PON2, PORCN, PPDPF, PPFIBP1, PPIB, PPIL1, PPP1R10, PPP1R12B, PPP1R18, PPP1R37, PPP2R2B, PRDX3, PRDX5, PRELP, PREX1, PRKCD, PRKD1, PROS1, PROX1, PRPS2, PSAP, PSD3, PSD4, PSME2, PTEN, PTER, PTGDS, PTGER3, PTGER4, PTGES3, PTGFR, PTGIS, PTH1R, PTMS, PTN, PTPRB, PTPRF, PTPRS, PWWP3B, PYCR2, QPCT, QPRT, RAB22A, RAB29, RAB31, RAB38, RAB4B, RAD21, RAD23A, RAI2, RAP1GAP, RAPH1, RARG, RASAL1, RASD1, RASSF4, RBMS3, RBMXL1, RBP4, RENBP, REPS2, RGS1, RGS2, RGS5, RHBDD2, RHBDF2, RHCG, RHOB, RHOBTB3, RHOU, RIDA, RIN2, RIOK2, RIPOR3, RMDN2, RNASE1, RNF11, RNF144A, RNF187, RNF227, RNPC3, ROBO3, RORA, RRAGD, RRAS, RRM2B, RSRP1, RTN4, S100A10, S100A13, S1PR1, S1PR3, SAA1, SACK1H, SAMHD1, SAR1B, SAT1, SAT2, SBK1, SC5D, SCAP, SCARB1, SCCPDH, SCD, SCPEP1, SCRN1, SCUBE3, SDC3, SDSL, SELENBP1, SELENOM, SELENOP, SEMA3C, SERINC5, SERPINA5, SERPINF1, SERPING1, SESN2, SESN3, SETD1B, SFMBT2, SGK1, SGSH, SH2B1, SH3BP5, SH3D19, SHC2, SHF, SHH, SHISA4, SHISA8, SHOC1, SHROOM3, SKAP1, SKIL, SLBP, SLC12A5, SLC16A9, SLC1A3, SLC1A4, SLC1A5, SLC25A10, SLC25A36, SLC25A37, SLC26A2, SLC27A6, SLC29A1, SLC2A3, SLC37A2, SLC38A1, SLC38A2, SLC3A2, SLC40A1, SLC44A1, SLC44A2, SLC4A8, SLC6A9, SLCO2B1, SLF2, SLFN5, SLIT3, SLITRK4, SMCHD1, SMG1, SMIM3, SMTN, SNAI2, SNAP47, SOAT1, SOCS3, SOD1, SOX13, SP3, SPACA6, SPARC, SPARCL1, SPATA18, SPATS2L, SPECC1, SPMIP5, SPOCK2, SPON1, SPP1, SPRY1, SPTLC2, SPTSSA, SQLE, SQOR, SQSTM1, SRCAP, SRGN, SRPX, SSBP3, SSR4, SSTR5, ST3GAL4, ST3GAL6, ST6GALNAC6, STAB1, STC1, STEAP4, STING1, STK17B, STMN3, STRADB, STT3B, STX11, STX3, STXBP5L, SULT2A1, SUN1, SURF4, SVEP1, SVIL, SYDE1, SYNE1, SYNPO2, SYP, SYTL5, TAC1, TAF15, TAGLN, TBC1D1, TBC1D3B, TBC1D4, TBL1XR1, TBX2, TBXA2R, TCF21, TCIRG1, TESC, TGFB1I1, TGFBI, TGFBR2, TGM2, THBD, THBS2, THY1, TIGAR, TIMP3, TJP1, TLE2, TM4SF1, TMBIM6, TMEM132A, TMEM167A, TMEM179, TMEM200A, TMEM200C, TMEM38B, TMEM9, TMEM97, TMOD1, TMSB4X, TNFAIP2, TNFSF10, TNFSF12, TNFSF13, TNFSF13B, TNNC1, TNNI3, TNS1, TNS2, TNS3, TNXB, TOB1, TOB2, TOP3B, TPD52L1, TPP1, TPST1, TRAPPC2L, TRIB1, TRIP10, TRMT112, TSC22D1, TSC22D3, TSPAN33, TSPAN7, TSPYL1, TSPYL2, TTC14, TTC7A, TTLL12, TTLL3, TTLL5, TTYH3, TXNIP, TXNRD1, TYROBP, UACA, UAP1L1, UBALD1, UBE2E1, UBE2K, UBL5, UCHL1, UQCRC1, UQCRQ, USP36, USP53, VAT1, VCAM1, VCAN, VDR, VEGFA, VEGFC, VIPR1, VLDLR, VOPP1, VPS37B, VSNL1, VTN, WFDC1, WFS1, WHR1, WNT11, WNT4, WSB1, WSCD1, WTIP, XYLT1, YARS1, YPEL5, YWHAG, ZBTB16, ZBTB20, ZDHHC6, ZFAND5, ZFHX3, ZFP36, ZFP36L1, ZFP36L2, ZMAT3, ZNF217, ZNF275, ZNF331, ZNF431, ZNF493, ZNF503, ZNF714, ZNF774, ZRANB1

Column: mmc2.xlsx-Table_S10-Unnamed_13
Genes (538): A2M, A4GALT, ABCB1, ABCC3, ACADVL, ACTA2, ACTB, ACTG2, ACTN1, ADAMTS1, ADAMTSL2, ADD1, ADGRE5, ADGRL3, ADIRF, AEBP1, AEN, AFDN, AHNAK, AKAP1, AKAP12, ALAD, ALDH1L1, ALDH3A2, ALDH4A1, AMOTL1, AMOTL2, ANGPTL1, ANKH, ANKS1A, ANXA1, ANXA2, APBB2, APCDD1, APOD, APOE, AQP1, ARHGAP10, ARHGAP5, ARHGDIB, ARHGEF17, ARHGEF40, ARPC5, AS3MT, ASB4, ASS1, ATF3, ATP8B2, AVPI1, BCAM, BCL6, BEX3, BGN, BIN1, BIRC7, BOC, BSG, BTG2, C11orf96, C12orf75, C1QA, C1R, C1S, C1orf198, C5AR1, C7, CALD1, CAMK1, CAP1, CAV1, CAVIN1, CAVIN2, CAVIN3, CBLB, CBLN4, CCDC3, CCL14, CCN1, CCN2, CCN3, CCND3, CCNI, CCSER2, CD302, CD34, CD81, CDC42EP4, CDC42EP5, CDH23, CDH5, CEBPD, CFD, CFH, CFI, CHCHD2, CIMIP2B, CKB, CLEC14A, CLEC3B, CLIC4, CNN1, CNN2, COL16A1, COL1A1, COL1A2, COL3A1, COL4A2, COL5A1, COL6A1, COL6A2, COL8A1, CORO1C, COX7A1, CPB1, CPE, CPXM2, CREBL2, CRIM1, CRIP1, CRIP2, CRISPLD2, CRYAB, CSGALNACT1, CTSA, CTSD, CTSZ, CXCL2, CYB5B, CYCS, CYP11A1, CYP11B1, CYP17A1, CYP21A2, DAB2, DAB2IP, DCN, DDAH2, DDB1, DDRGK1, DEPP1, DES, DHCR24, DHRS3, DKK3, DLK1, DMAP1, DMD, DNAJB1, DPYSL3, DSTN, DTNA, DUSP1, DUSP6, ECE1, ECH1, EEF1A2, EEF1D, EFHD1, EFHD2, EGR1, EGR3, EHBP1L1, EHD2, ELL2, ELN, EMILIN1, EMP1, ENDOD1, ENG, EPAS1, EPB41L1, EPHX1, EPS8, ERRFI1, ETS1, ETS2, F3, FABP4, FBLIM1, FBLN5, FDX1, FDXR, FERMT2, FGFR1, FGL2, FHL2, FHL5, FILIP1L, FKBP5, FLNA, FLVCR2, FMOD, FN1, FN3K, FOS, FOSB, FOXO3, FTH1, FXYD1, FXYD6, G0S2, GADD45B, GAL3ST2, GAS1, GAS6, GEM, GGA2, GGT5, GLIPR1, GLUL, GNG11, GNPTG, GNS, GPX3, GRAMD1B, GRPEL1, GSN, GSTA4, GUCY1A2, H1-5, HDHD3, HEG1, HEYL, HGF, HIF3A, HIPK2, HSP90AA1, HSP90AB1, HSPA8, HSPA9, HSPD1, HSPE1, HTRA1, ID1, ID3, ID4, IDS, IER2, IER3, IFI44, IFITM1, IFITM10, IFITM2, IFITM3, IGFBP2, IGFBP3, IGFBP4, IGFBP6, IGFBP7, IL33, IL4R, INF2, INMT, INPP5A, IRAG1, IRF1, ISCU, ISLR, ITGA7, ITPRIP, JDP2, JUN, JUNB, KANK2, KCNK3, KCNMA1, KIF1C, KLF4, KLF6, KLF9, LAMA2, LAMA4, LAMB1, LBH, LDAF1, LDLR, LENG8, LGALS1, LHFPL6, LIFR, LIMS2, LITAF, LMOD1, LONP1, LPAR1, LRP1, LSP1, LTBP1, LTBP4, LUC7L3, MAGED1, MAOA, MAP1B, MAP4, MARCHF2, MATN2, MBNL1, MCAM, MCFD2, MDH2, MED13L, MEGF6, METRNL, MFAP4, MFAP5, MFGE8, MGP, MGST1, MICAL2, MIDN, MLEC, MMP2, MPRIP, MRC2, MSL1, MSN, MSRB3, MT1X, MT3, MUSTN1, MYADM, MYC, MYL9, MYLK, MYO15B, MYO1C, NAMPT, NBL1, NDUFS8, NEURL1B, NEXN, NFASC, NFIL3, NFKBIZ, NHERF1, NHERF2, NIBAN1, NID1, NNMT, NR2F1, NR2F2, NR4A1, NR4A2, NR4A3, NRP1, NT5DC2, OGN, OLFM1, OMD, PALLD, PALM2AKAP2, PARM1, PARVA, PCBP4, PCP4, PDE2A, PDGFA, PDGFRA, PDGFRB, PDK4, PDLIM3, PDLIM5, PDLIM7, PECAM1, PEG3, PGRMC1, PHLDA1, PHLDB1, PHLDB2, PHPT1, PHYHIP, PIK3R1, PKD1, PKDCC, PLAUR, PLBD2, PLEKHA4, PLEKHG2, PLN, PLPP1, PLSCR1, PLXND1, PODN, PON2, POR, PPDPF, PPIF, PPP1CB, PPP1R12B, PPP1R15A, PPP2R2B, PRDX5, PRELP, PROS1, PRPS2, PTGDS, PTGIS, PTH1R, PTMS, PTPRB, PTPRS, PXDC1, QPCT, RAB38, RAI2, RAMP3, RAP1GAP, RAPGEF5, RAPH1, RASD1, RASSF2, RBMS3, RBP1, RBPMS, RELL1, RENBP, RGCC, RGS2, RGS5, RGS7BP, RIPOR3, RNASE1, RNF187, RRAS, RSPO3, S100A10, S1PR3, SAA1, SAMHD1, SAT2, SBSPON, SCARB1, SCD, SDC3, SELENOM, SEPTIN10, SERPINA5, SERPINE1, SERPING1, SH3BP5, SH3D19, SH3PXD2A, SHE, SHISA8, SKAP1, SKIL, SLC26A2, SLC2A3, SLC38A2, SLC3A2, SLC40A1, SLIT3, SMAD3, SMAD6, SMCHD1, SMTN, SNX3, SOAT1, SOCS3, SOD1, SOD3, SORBS1, SPARC, SPARCL1, SPEG, SPON1, SPRY1, SQOR, SQSTM1, SRGN, SSBP3, ST3GAL5, ST6GALNAC6, STAR, STING1, STK17B, STOM, SULT2A1, SVEP1, SVIL, SYDE1, SYNE1, SYNE2, SYNM, SYNPO2, SYP, TAGLN, TAGLN2, TAMALIN, TCF21, TCIM, TCIRG1, TGFB1I1, TGFBR2, TGM2, THBS1, THY1, TIMP3, TINAGL1, TJP1, TLE2, TM4SF1, TMBIM6, TMEM204, TMOD1, TNFAIP2, TNFSF10, TNNC1, TNS1, TNS2, TNXB, TOB1, TP53I11, TPM1, TPM2, TRIB1, TSC22D1, TSPAN7, TSPYL1, TUBB6, TXNIP, UACA, UGCG, USP53, VAT1, VCL, VWF, WEE1, WFDC1, WSB1, WTIP, WWTR1, ZBTB16, ZCCHC24, ZFP36, ZNF275, ZNF431, ZNF532

Column: mmc2.xlsx-Table_S13-Unnamed_1
Genes (177): A2M, A4GALT, ABCC3, ABHD5, ACSL4, ADGRF5, AGTR1, ALDH2, AMIGO2, ANGPTL1, APBB2, APOC1, ARL15, ASTN1, ATP6V1C2, ATRNL1, AXIN2, BABAM2, BCO2, BMP4, C7, CARMIL1, CCL14, CCN3, CD14, CD2AP, CDKN1C, CHPT1, CHST15, CLIC5, COL9A2, CPLX3, CREG1, CYB5A, CYB5R3, CYP26B1, DAB2, DCAF12, DDB2, DHCR7, DNAI3, DPP4, EEF1A2, EEIG1, ENPP2, ETV1, FAM241A, FARP1, FBN2, FBXO25, FBXW8, FDXR, FGF12, FGG, FMO2, FOXO4, FSTL3, FTH1, GABARAPL1, GASK1B, GBP2, GGT5, GJA1, GK5, GMPR, GOLM1, GRK3, GSTA3, H2AC8, HLA-DOA, HLA-DPB1, HLA-DQA1, HLA-DRA, HSD17B14, HTATIP2, IFITM10, IGFBP5, IL1R1, INHA, ITGA2, ITGA9, JAM2, JMJD4, KCNJ5, KCNK2, KCNK3, LCP2, LEF1, LIPA, LRRC58, LURAP1L, LYVE1, MAGED1, MAOA, MAP2K4, MARCO, MCOLN3, MED12L, MERTK, MIF, MINAR1, MLLT10, MRAP, MT3, MTCL3, NCAM1, NSD2, NT5DC2, NUPR1, PACSIN3, PAH, PAPSS2, PAQR8, PCP4, PDE2A, PEG10, PLCG2, PLCL1, PLEKHA5, PPID, PRPS2, PTGDS, PYROXD2, RAB38, RBFA, RGS2, RGS5, RHOU, RIDA, RORB, RTL8B, S100A10, S100A6, SC5D, SCAI, SGPP2, SHC3, SHF, SHISA8, SHPK, SLC12A2, SLC16A9, SLC1A4, SLC23A2, SLC29A1, SLC31A2, SLC40A1, SLIT2, SMARCD1, SPTSSA, SSBP4, STAMBPL1, SULT2A1, SYNE1, SYTL2, SYTL5, TBXA2R, TM7SF2, TMEM176B, TMEM179, TMEM37, TMOD1, TNFSF10, TP53BP1, TRAF2, TSPAN12, TSPAN7, UCHL1, UGCG, UHRF2, WFDC1, WNK3, ZFAND5, ZMPSTE24, ZNF512B, ZNF687, ZNF862

Column: mmc2.xlsx-Table_S16-Unnamed_1
Genes (606): A4GALT, ABCA8, ABCB1, ABCG2, ABTB2, ACO1, ACP5, ACSL4, ACSS3, ADAM15, ADAM19, ADAMTS1, ADAMTSL1, ADAMTSL2, ADCY4, ADGRA2, ADGRL3, ADHFE1, ADIRF, ADORA3, ADSS1, AEBP1, AGER, AGRP, AGTR1, AK7, AKAP19, AKR1C1, ALAD, ALDH2, ALDH4A1, ANKS1B, ANO1, ANO4, APCDD1, AREG, ARHGAP33, ARL5B, ARMCX2, ARMCX3, ASTN1, ATF3, ATP10A, ATP1B2, ATP2B3, ATP6V1C2, AVPI1, AVPR1A, AXIN2, B2M, BAALC, BABAM2, BAHCC1, BAIAP2L1, BAMBI, BCAT1, BCL2, BEX3, BHLHE40, BHLHE41, BIRC7, BMP4, BOK, BRI3, BTAF1, C12orf75, C8orf33, CAB39L, CABP7, CACNB2, CAMK1, CAMK2N1, CAVIN3, CBLN4, CBX6, CCDC117, CCDC194, CCL21, CCL4L2, CCN1, CCN3, CCN5, CD69, CD74, CDH11, CDH12, CDH23, CDK20, CDS1, CEBPD, CH25H, CHPT1, CHRDL1, CHSY1, CILK1, CITED4, CKB, CLDN1, CLDN11, CLEC4M, CLIC5, CMTM8, CNN2, CNTN1, COA6, COL15A1, COL16A1, COL4A4, COL4A5, COL6A3, COL9A2, COLEC12, COLGALT2, CORO1C, CP, CPB1, CPEB4, CPLX3, CPNE2, CPNE7, CPXM2, CREBL2, CREG1, CRIP1, CSF1R, CSF2RA, CSGALNACT1, CTXND1, CWC27, CXCL11, CXCL14, CXCL8, CXCL9, CYB5R3, CYCS, CYFIP2, CYP11A1, CYP17A1, CYP26B1, CYSTM1, DACH1, DAPL1, DDAH1, DECR1, DHCR24, DHCR7, DIPK1B, DKK3, DLK1, DNAH11, DNAI3, DOCK4, DPEP1, DPP4, DPT, DUOX1, DUSP16, DXO, DZIP1, EBP, ECM1, ECRG4, EDIL3, EFNA1, EFS, EGR1, EGR2, EGR3, ELK1, ELK3, ELL2, EOLA1, EPS8L2, ERBB2, ERMP1, ERN1, F3, FAAH, FABP6, FAM107A, FAM163B, FAM171B, FAM177B, FAM180A, FAM229A, FAS, FBP1, FBXL7, FBXO17, FBXO2, FCN2, FDX1, FEZ1, FGF11, FGF9, FGFRL1, FIBCD1, FIBIN, FMNL3, FMO3, FN1, FOS, FOSB, FOXO4, FRMD6, FRZB, FTH1, FXYD5, G0S2, GAB3, GABBR2, GADD45B, GADD45G, GAL3ST2, GALM, GALNT13, GALNT15, GATM, GBP2, GCH1, GDF15, GFOD2, GFRA1, GHITM, GIMAP8, GJA1, GLIPR1, GLIS2, GLT8D2, GMIP, GMPR, GPC4, GPCPD1, GPER1, GPSM1, GPSM2, GRAMD1B, GRB10, GRB14, GRK5, GSTA4, GUCY1A1, GUK1, GZF1, H2BC11, H4C6, HABP4, HAND2, HBA1, HES4, HEYL, HIF3A, HLA-DMA, HLA-DOA, HLA-DPA1, HLA-DPB1, HLX, HMGCR, HOPX, HOXA5, HOXC6, HPGD, HSPB7, IER3, IFI44L, IFI6, IFIT2, IGSF10, IL16, IL1B, IL1R1, IL1RN, IL32, INHA, INPP5D, ISG15, ITGA11, ITGA2, ITGA5, ITGA7, ITGA9, ITGB2, ITM2A, ITPR3, JAG2, JCAD, JMJD1C, JOSD2, JPH2, JUNB, KCNH3, KCNJ5, KCNK6, KCNMB4, KDM1B, KDM6A, KIAA1755, KIAA1958, KIF16B, KIF5C, KITLG, KLF4, KLF5, KLHL15, KLHL4, KRT8, LAMA2, LAMC3, LCAT, LDLR, LEF1, LENG8, LEPROTL1, LILRB5, LMCD1, LMO2, LMO3, LRP5, LRRC58, LRRK2, LRRN4CL, LSS, LUC7L3, LURAP1, LURAP1L, LUZP2, LY6E, MAFB, MAMDC2, MAP2K4, MAP3K3, MAP3K5, MAPK10, MBNL3, MCAM, MEGF6, MFAP4, MFAP5, MFGE8, MFHAS1, MGARP, MIMS2, MMAB, MMRN1, MORC4, MOXD1, MPPED2, MRC2, MREG, MRGPRF, MSMO1, MSRB3, MT1E, MT1F, MT1G, MT3, MTSS1, MX1, MYO10, MZB1, NADK, NAMPT, NBL1, NCAM1, NDEL1, NDN, NDUFB5, NES, NET1, NEURL1B, NFATC1, NFIL3, NFKBIA, NFKBIZ, NOSTRIN, NPNT, NPTX1, NR0B2, NR2F1, NRARP, NRCAM, NRG1, NT5DC2, NXN, NXPH1, OAS1, OBSCN, OBSL1, OGN, OLFML1, P3H3, PACSIN3, PAH, PALM, PAPLN, PAPSS1, PBX3, PC, PCLO, PCNX2, PCSK6, PDE2A, PDE5A, PDGFA, PDGFB, PDLIM2, PDZD4, PDZK1IP1, PEG10, PEG3, PELI1, PGM5, PHF19, PHYH, PHYHIPL, PIEZO1, PIK3R3, PITPNM3, PKD1, PLAC9, PLB1, PLCG2, PLCXD3, PLEKHA5, PLEKHG2, PLEKHG5, PLXNA4, PNMA3, POGLUT3, PORCN, POSTN, POU3F1, PPDPF, PPP1R3C, PPP2R2B, PRDM1, PRDX3, PRF1, PRKCA, PRKCD, PRLR, PROS1, PRRX1, PRTFDC1, PSD4, PTCH1, PTGDS, PTGER3, PTGER4, PTGFRN, PTMA, PTMS, PTP4A3, PTPN14, PTPRF, PTPRS, PWWP3B, PYCR2, RAB11FIP5, RAB20, RAB22A, RADX, RANBP10, RAP1GAP, RARG, RASAL1, RASD1, RBMXL1, RELN, REPS2, RFC3, RGS1, RGS2, RGS5, RGS7, RHBDD2, RHOB, RIDA, RIGI, RNASE4, RND3, RNF122, RNF144A, RNF43, RNPC3, RORA, RORB, RRAGD, SAP30, SBNO2, SBSPON, SC5D, SCARA3, SCARB1, SCD, SCPEP1, SCUBE1, SDF2, SEC16B, SEL1L3, SERINC5, SESN3, SFRP4, SGPP2, SH3BP5, SH3RF2, SHF, SHOC1, SKAP1, SLC1A5, SLC22A17, SLC27A6, SLC37A2, SLC38A5, SLC4A8, SLC8A1, SLIT2, SLIT3, SLITRK4, SMCHD1, SMS, SNAP47, SOCS1, SOD1, SOX13, SPACA6, SPINT2, SPOCK1, SPOCK2, SPON1, SPSB1, SPTBN4, SPTSSA, SQLE, SSPN, SSTR5, ST3GAL2, ST3GAL6, ST6GALNAC4, ST6GALNAC5, STT3B, STXBP5L, SULF2, SULT1E1, SULT2A1, SUSD5, SYTL2, SYTL4, TAC1, TBX18, TBX2, TCEAL9, TEC, TENT5C, TESC, TGFBR3, TLCD2, TM7SF2, TMCO6, TMEM108, TMEM176B, TMEM97, TMOD1, TNFRSF21, TNNC1, TNS3, TOB1, TOB2, TPD52L1, TRAF4, TSC22D1, TSKU, TSPAN12, TSPAN13, TSPAN8, TSPYL2, TTYH2, TXNRD1, UCHL1, UGCG, USP18, USP36, VASN, VAT1, VAT1L, VCAN, VIPR1, VTN, VWF, WFS1, WNK3, WNT11, WNT4, ZBTB21, ZFP36L1, ZFP36L2, ZNF154, ZNF189, ZNF331, ZNF385A, ZNF423, ZNF501, ZNF536, ZNF608, ZNF671, ZRANB1
